Gene lists read by software from the paper's tables and supplementary files (Rummagene). Names were converted to human gene symbols, whatever the organism studied; row order is not kept.

Genes (35): KIF23, CCNE2, E2F7, CCNA2, KIF11, PTTG1, CHEK1, CDC25C, CKS2, RPS6KA1, PPM1D, PLK4, BLM, HIPK2, FANCD2, AURKA, MDM2, CDC25A, CREB3L3, E2F1, E2F8, PLK1, SMC2, CCNB1, FOS, FOSL1, PCNA, TP73, CCNB2, SFN, SMC4, CDK1, FBXO5, CDKN1A, PRC1
Column: Data_Sheet_1.docx-1-Unnamed_0
Caption: SL, of which 3 were predicted to be repressed and one to be induced (**Table S1**)  Click here for additional data file

Genes (7): CDK1, FOXM1, GAPDH, TNFRSF9, IFIT1, EDNRB, MARCHF3
Column: fimmu-10-00094.nxml--Unnamed_0
Caption: different batches. Primers amplifying genes that were highly modulated by SL in the microarray (**Table 1**)  List of qPCR primers for verification of commercial SLFOXM1IFIT1CDK1EDNRBMARCH3TNFRSF9GAPDH

Paper: PMC6380229
